Source: Rummagene, which extracts columns of genes from supplementary tables. Genes are given as human symbols even where the study used another organism, and not in the table's order.

Genes (285): MAN1C1, PMS2, PHPT1, TET2, TXNDC12, ARL17A, MMP9, EXOSC6, SF3A1, UBE2I, MFHAS1, ASPH, MYBL1, DUSP6, BSG, PARP2, ULK3, LGALS9B, CAMSAP2, DNMBP, UROS, RYR1, MYO1G, VARS2, MAP6D1, LRRK1, CLCN6, GYPB, IMPDH2, N4BP1, TSPAN4, TBC1D1, TSHZ2, RAI14, FAM241A, CD300E, ST3GAL2, MRE11, SND1, RHOT1, MARK3, HMGN1, MAP1LC3A, TMEM156, MAT2A, CDC42EP3, CD79B, CASP8, FASTKD1, AZIN2, NAPG, SLCO4C1, SRR, MMUT, SPSB2, DMXL2, ACTR1B, NOP56, TIGD7, LINS1, ASNS, CCT8, ELOA, FAM3B, SMIM19, PAM, UBE2J1, BNIP3L, SWAP70, RESF1, TP53I11, NCOA6, ALS2CL, LDHD, PHACTR2, CYSTM1, RTP4, SNCA, DHX32, CHST11, KCTD10, ZIK1, CD226, DAB2, RWDD2B, SMC6, LAMC1, AHI1, CLEC18C, ZC2HC1A, KMT5A, SMAD5, NUP35, TMEM38A, ZNF165, ERP27, BRAT1, ISOC1, UCKL1, MMP25, CDHR1, TESK2, COG5, SPHK1, MTO1, SPIB, PPDPF, RAB34, RAB3IP, KAT2B, PRCP, RGMB, NMT1, CTSW, CTSF, NDFIP1, AP3B1, AKR1C2, CPNE8, PRDX1, CD248, AFAP1L2, PLPP5, GPHN, SARS2, RILPL2, ERO1A, ZNF600, AS3MT, EXOC2, DUS2, MON1B, TCL1A, CFAP410, VPREB3, PAAF1, NDRG3, ADGRG7, TEFM, CRTAP, CNTNAP1, VLDLR, ANO2, PPFIA4, GRAMD1A, PIGN, IL12RB1, UBA7, ZNF839, KATNAL1, MCM8, SLC75A1, RABGAP1L, DPEP2, CTNND1, ZNF641, CLEC12A, SPIRE2, MEA1, INPP5E, FANCD2, SPOCK2, UBR5, PLLP, ADCK2, BOK, SCAMP2, LFNG, ZNF256, RBM23, FAM53A, JUP, GPANK1, HMBS, CSTA, DCAF12, BRK1, CFAP119, DSTN, ZNF772, AKAP10, TRAF3, DHRS7, SEC14L4, LAMB2, LHFPL2, IGHMBP2, FCRL5, H2BC4, FXYD5, INKA1, LYRM4, PLGLB1, TRAF1, USP48, MPO, HYAL3, FGFRL1, NENF, ZNF668, KCTD7, ZNF419, PNMA1, MAX, STYXL1, CDC25B, ST3GAL4, TRIM73, SAT2, MICU1, ACYP2, PARK7, TMEM86B, FGL2, WDR41, NCOA3, SCAP, ALMS1, HLA-DQB1, ZNF697, SKAP2, RBM6, MKRN2, BLVRB, ZNF285, PER2, PAM16, TNS3, LRFN4, NPIPB5, CEACAM1, FNTB, POFUT2, PPT1, F11R, CHMP4B, PPWD1, ITPR1, AGER, TMOD2, SEZ6L, BTN3A3, SECTM1, TMEM170B, ZNF683, SPRED1, TMEM119, LIMS2, RNF123, VAMP3, ECHDC3, HOXB2, TCN1, GABBR1, ST6GAL1, FGR, EHBP1L1, C4A, EIF6, GLB1, VPS11, ABTB3, ZSCAN16, BTN3A2, KHK, COL11A2, TBC1D2, SLC25A13, FAM89B, ZFP57, GALT, HMGCR, DISP1, AXIN2, MRPL21, KLHL35, ZNF124, DBF4B, MGST2, STAT3, SUMF1, ZCCHC14, GSPT1, GRK5, MAPK3
Column: Table_5.xls-IVW_filter-Table_S5_Results_of_high_low-risk_genes_from_Mendelian_randomization

Paper: PMC11238174
